Paper: PMC7762344
Source: Rummagene, which extracts columns of genes from supplementary tables. Genes are given as human symbols even where the study used another organism, and not in the table's order.

Column: viruses-12-01406.nxml--Transcription_Factor
Caption: The KIPyV NCCR contains putative binding sites for several transcription factors (**Table 4**)  Number of putative transcription factor binding sites in the noncoding control region of the novel human polyomaviruses. Prediction based on TFBIND tool [98]AML1ARNTAP1AP2AP4ATF/CREBCAATC/EBPCDPE2FE47ELK1EVI1GATA-1GATA-2GATA-3GRHNF3IRFMYBMYC/MAXMYODNF1NFκBNHLH1OCT1p53PAX2PAX5PAX6SOX5RORαSP1SREBPSRFSTATT3RTBPTST-1USFYY1
Genes (23): ARNT ELK1 GATA1 GTF3A JUN MECOM MYB MYOD1 NF1 NHLH1 PAX2 PAX5 PAX6 REPIN1 RUNX1 SOAT1 SOX5 SP1 SRF TBP TCF3 TRIM63 YY1
